Paper: PMC12494656
Gene lists read by software from the paper's tables and supplementary files (Rummagene). Names were converted to human gene symbols, whatever the organism studied; row order is not kept.

Column: 11_2025_2106_MOESM1_ESM.xlsx-ESM_1-Unnamed_8
Genes (17): APP, BST2, CD200, CD22, CHDH, CRYGC, EGF, ENTPD1, F11R, FN1, GRN, MIF, NAMPT, PTPRC, SEMA3F, THBS1, VEGFA
